Paper: PMC4406471
Gene lists read by software from the paper's tables and supplementary files (Rummagene). Names were converted to human gene symbols, whatever the organism studied; row order is not kept.

Column: pone.0124870.s005.xlsx-SERPINE2_corr_genes-Unnamed_1
Caption: of the SHH medulloblastoma subtype revealed 410 genes whose expression correlates significantly with PN-1 (**S1 Table**)  Excel table of 410 genes.These are genes, whose expression correlates significantly (p<0.001) with the one of SERPINE2/PN-1 in human medulloblastomas of the SHH subtype (n = 119).(XLSX)  Click here for additional data file
Genes (630): AAMDC, ABCB10, ABCD2, ACBD5, ACTL10, ACVR1C, ACYP2, ADAM19, ADAM23, ADAMTS5, ADGRL2, ADGRV1, AFAP1, AGO4, AKAP7, ALKBH2, AMER2, AMER3, AMOTL2, ANGEL2, ANKLE2, ANKMY2, ANKRD13A, ANXA7, AP5S1, APIP, APP, ARB2A, AREL1, ARFGAP3, ARHGEF39, ARHGEF7, ARL1, ARL3, ARRDC4, ASF1A, ASPM, ATAD2B, ATP13A2, ATP7B, AVPI1, B4GALNT1, BACH2, BBIP1, BCAP29, BIK, BKGD, BMP7, BNC1, BORA, BORCS7, BRD7, BRIP1, BTG1, BUB1, BUB1B, C15orf61, C1QL1, C3, C5orf22, C9orf72, C9orf85, CALHM2, CAMK4, CAMLG, CASP3, CASP8AP2, CAT, CBLN2, CBR3, CCDC121, CCDC150, CCND1, CCND2, CCNT2, CD44, CD81, CDC20, CDC25C, CDC42EP4, CDC42SE1, CDC7, CDH10, CDH2, CDH22, CDK20, CDK5RAP2, CDO1, CEBPA, CENPA, CENPE, CENPF, CEP126, CEP55, CEP85, CFAP300, CHAF1A, CHI3L2, CHMP2B, CHRNA1, CHST11, CIB1, CIMAP3, CIRBP, CLDN1, CLDN11, CLSPN, CMTM5, CNP, COA4, COLGALT2, COMMD4, COX20, CPE, CPNE2, CRYAB, CRYBG3, CTPS1, CUEDC2, CX3CR1, CYB5D1, CYB5D2, CYP27A1, CYP2U1, DBF4, DCTD, DDAH1, DDX50, DECR1, DENND11, DENND2A, DEPDC1B, DHRS7, DIAPH3, DLGAP5, DNAH7, DNAJC12, DNMT3B, DPCD, DPP4, DPYSL5, DRC10, DSEL, DSTN, DUSP8, DYRK4, E2F3, E2F7, EBF2, EBF3, ECT2, EIF5A2, ELAPOR2, ELAVL1, ELK4, EMILIN1, EMILIN3, EML4, ENAH, ENOX1, ENTPD4, EPB41, ERC2, ERICH3, ERLIN2, ESD, ESPL1, ETFRF1, EVI2A, EXOG, EXOSC10, EYA3, EZH2, EZR, FAM181B, FAM20C, FANCA, FANCD2, FANCI, FANCM, FAXDC2, FBLIM1, FBXO4, FGF14, FGFR2, FIRRM, FLVCR1, FNDC3A, FOXC1, FOXF2, FRMD4A, FZD7, G2E3, GABRA2, GABRG1, GALNT2, GAP43, GBA2, GCK, GCSH, GDF10, GFAP, GGA2, GHITM, GINM1, GJC1, GLUD1, GLUL, GLYR1, GMIP, GNG4, GOLGA8A, GOLM1, GPD1, GPR137C, GPR68, GPRC5B, GPRC5C, GPX7, GRHL1, GRM5, GSK3B, GSTO1, GTSE1, HADHB, HAMP, HBP1, HDAC4, HDAC7, HERC2, HEY2, HJURP, HMGCLL1, HMMR, HSD17B11, HSPB2, HTR2A, HTR7, HUNK, IFIT5, IGBP1, IGDCC3, IGF2BP3, IGSF3, IKZF5, IL17D, IMPDH2, ING3, INPP5A, IPO9, IQCK, IQGAP3, IRS2, ITGA7, ITGB8, ITSN1, IWS1, JADE2, JADE3, JAM2, KANSL3, KCNH6, KCNMA1, KCNN2, KCTD18, KIF14, KIF15, KIF21B, KIF23, KIF2C, KIF5C, KIF7, KIF9, KLHL29, KNL1, KNTC1, KPNA2, L1CAM, LAP3, LBH, LBR, LCAT, LDLR, LGI4, LIMK2, LMBR1L, LOC728392, LPAR2, LRAT, LRTOMT, LURAP1L, LYST, MAFF, MAGED2, MAGEH1, MAGI1, MAMSTR, MAP1B, MAP2K6, MAP3K4, MAP9, MAST4, MBD6, MCC, MCM8, MDFIC, MED13L, MEGF9, MELK, METTL13, METTL23, METTL25, MICALL1, MICU2, MIS18BP1, MMP2, MRPL24, MRPL43, MRPS18B, MTMR4, MTMR6, MTOR, MTRFR, MUC19, MUC4, MXI1, MYB, MYBL2, MYC, MYH9, MYO1B, MYOC, MYRIP, NAA40, NAB1, NALCN, NALF1, NBEA, NDE1, NDRG1, NDRG2, NELL2, NEMP1, NEURL1B, NEUROD6, NFATC1, NFATC2IP, NGFR, NHLH1, NHLH2, NIN, NKAIN1, NLGN3, NMU, NR2F1, NR3C1, NR3C2, NRP1, NSD2, NSUN5, NUCB2, NUDT2, NUP210, NUP50, OBSCN, ODAD3, ORC6, OSBPL3, OTUD3, PACRG, PACSIN2, PAQR3, PARD3, PARP8, PBX4, PCDH18, PCGF5, PCSK7, PDE1A, PDE2A, PDE3A, PDE6B, PDK1, PDPN, PEAR1, PEX12, PFKP, PGM1, PGRMC2, PGS1, PHACTR2, PHACTR4, PHLDB2, PIEZO2, PIF1, PIK3R1, PJA2, PLAGL1, PLCXD3, PLEKHB1, PLK4, PLXNB2, PMM1, POC1B, POLDIP3, POLE, POLQ, PPFIBP1, PPL, PPP1R1B, PPP1R3B, PPP3CA, PRDM13, PRIMA1, PRKDC, PRR5L, PRR7, PRSS53, PRTFDC1, PSAP, PSMB10, PSMF1, PTBP2, PTBP3, PTCH1, PTEN, PTGFRN, PXYLP1, QDPR, R3HDM1, RAD51AP1, RARB, RARRES1, RASD1, RASGRP1, RASL11B, RASSF1, RASSF8, RBM22, RCBTB2, RCCD1, RDH10, RELL1, REX1BD, RFTN2, RGS8, RHBDL3, RHOB, RHOJ, RIBC1, RILPL2, RIMS3, RLIG1, RMC1, RNASE4, RNF169, RNF182, ROCK2, ROR1, RPH3A, RPS9, RRAD, RRM2, RSPH1, RTN4R, RUNX1T1, RXRA, S100B, SCRG1, SEC14L1, SELENOP, SEMA3D, SEMA3F, SEMA4F, SERP2, SERPINB6, SERPINE2, SFR1, SFRP5, SGMS1, SGO1, SH2D3C, SH3BGRL, SHLD2, SIRPA, SKIL, SLC27A5, SLC35D2, SLC35F3, SLC44A5, SLC6A11, SLC7A6, SLC9B1, SLITRK1, SMAD1, SMARCA4, SMIM11, SMIM26, SNTA1, SNX21, SNX7, SOBP, SOD1, SORD, SOX11, SOX6, SOX8, SOX9, SPACA9, SPACDR, SPAG5, SPR, SPX, SRGAP2, SRPK1, SRPK2, SRSF1, SRSF2, SRSF4, SSX2IP, ST18, ST6GALNAC5, ST8SIA1, STARD4, STAT5A, STAU2, STK32C, STRIP1, SUSD1, SWI5, SYCE3, SYF2, SYNGR4, TACC3, TAF7, TAFA2, TAOK3, TARBP1, TARDBP, TBC1D16, TBC1D31, TBCE, TBX2, TCEAL1, TCEAL4, TCERG1, TCTN1, TCTN3, TDG, TDRD3, TENT5A, TERF1, TET3, TF, TGFB2, THAP5, THNSL1, THOC1, THYN1, TIMELESS, TIPE1, TMCC2, TMEM116, TMEM120B, TMEM267, TMEM45A, TMEM53, TMEM74, TMEM87A, TMT1A, TOB2, TOM1L1, TOP2A, TOR1AIP1, TPM3, TPST1, TRAFD1, TREX1, TRIM4, TROAP, TRPS1, TSEN54, TSHZ2, TSHZ3, TSPAN13, TSPYL1, TTC39C, TTLL1, TTLL7, TUFT1, TXNIP, UBL3, UBN1, UBXN6, UFM1, UFSP2, UGGT1, UHRF1, UNC5C, URI1, USP24, USP45, USP51, VANGL2, VARS2, VDAC2, VGLL4, VPS45, WIF1, WWTR1, YAP1, YBEY, ZBTB4, ZCCHC24, ZCWPW2, ZEB1, ZEB2, ZFYVE27, ZHX1, ZMIZ1, ZNF140, ZNF32, ZNF438, ZNF511, ZNF569, ZNF600, ZNF664, ZNF697, ZNF738, ZWINT
